Source: Rummagene, which extracts columns of genes from supplementary tables. Genes are given as human symbols even where the study used another organism, and not in the table's order.

Genes (1530): AASDH, AASS, ABCA12, ABCA5, ABCC10, ABCC2, ABCD4, ABCF1, ABCG5, ABHD16A, ABT1, ACAN, ACBD4, ACD, ACE2, ACHE, ACKR2, ACOD1, ACR, ACRBP, ACRV1, ACSF3, ACSL5, ACTL7A, ACVRL1, ADA, ADAD2, ADAM8, ADAMTS10, ADAMTS14, ADAMTS2, ADAMTS4, ADAMTS9, ADAMTSL1, ADCY3, ADCY4, ADCY5, ADCYAP1R1, ADGRB2, ADGRE1, ADGRF5, ADGRG5, ADHFE1, ADNP, ADNP2, AEBP1, AFF3, AFP, AFTPH, AGBL5, AGGF1, AGK, AGMAT, AK1, AK7, AKAP1, AKAP11, AKAP12, AKAP13, AKAP3, AKAP6, AKIP1, AKT1S1, ALAS2, ALKBH1, ALOX5, ALPK3, AMBN, AMPD3, ANAPC16, ANGEL1, ANKLE1, ANKLE2, ANKRD24, ANKRD27, ANKRD33B, ANKRD35, ANKRD44, ANKRD53, ANLN, ANO2, ANO5, ANP32E, ANTXR1, AP3D1, AP5Z1, APOA2, APOA4, APOB, APOBEC1, AQP6, AQR, ARAP1, ARAP3, ARFGEF1, ARHGAP21, ARHGAP23, ARHGAP32, ARHGAP44, ARHGEF10L, ARHGEF16, ARHGEF33, ARID4B, ARID5A, ARID5B, ARMC2, ARMC6, ARMCX2, ART1, ASCC2, ASGR2, ASH1L, ASXL1, ATG2A, ATG4B, ATG7, ATL3, ATM, ATOSA, ATP12A, ATP7B, ATXN7L3, AVPR1A, AWAT2, AXDND1, AZIN2, B3GALT5, BAIAP2, BARX2, BAX, BAZ1A, BAZ2A, BBOX1, BCAP29, BCAR3, BCAS1, BCL2L14, BCL2L15, BCL9L, BCLAF3, BCOR, BCS1L, BDP1, BICDL2, BIRC3, BMAL2, BMS1, BPNT2, BRDT, BRME1, BRPF3, BRWD3, BSG, BSN, BTBD16, BTNL2, BTNL9, BUB1, C10orf62, C10orf67, C11orf42, C14orf39, C16orf46, C19orf44, C1QBP, C1QTNF6, C1orf185, C1orf94, C2CD3, C4BPA, C5, C7, C7orf25, CA12, CA2, CABYR, CACNA1I, CACNG1, CACTIN, CAGE1, CALB1, CALCOCO1, CALHM5, CAPN10, CAPZA3, CARD14, CARMIL1, CASKIN1, CASP8AP2, CAST, CATSPER4, CAVIN3, CC2D1B, CCBE1, CCDC127, CCDC141, CCDC146, CCDC15, CCDC154, CCDC157, CCDC160, CCDC178, CCDC181, CCDC183, CCDC198, CCDC27, CCDC30, CCDC38, CCDC39, CCDC6, CCDC60, CCDC68, CCDC73, CCDC78, CCDC80, CCDC81, CCDC88B, CCDC88C, CCDC97, CCHCR1, CCNK, CCR7, CD109, CD164, CD22, CD244, CD248, CD28, CD34, CD40, CD68, CDADC1, CDC14A, CDC45, CDCA2, CDCA3, CDCA5, CDCA7L, CDCP1, CDH1, CDH12, CDH17, CDHR2, CDHR3, CDKL2, CDKL5, CDON, CELA1, CENPA, CENPX, CEP120, CEP126, CEP128, CEP164, CEP170, CEP20, CEP350, CEP43, CEP55, CEP57, CEP63, CEP68, CEP78, CFAP126, CFAP20DC, CFAP210, CFAP410, CFAP418, CFAP43, CFAP45, CFAP57, CFAP61, CFAP65, CFAP70, CFDP1, CFI, CFTR, CHAD, CHCHD7, CHCT1, CHD1L, CHD4, CHD5, CHD6, CHGA, CHRD, CHRNB3, CHST15, CHST9, CIDEC, CIP2A, CIPC, CIT, CIZ1, CLCA1, CLDN15, CLDN20, CLEC4D, CLGN, CLHC1, CLIC3, CLIP1, CLIP3, CLIP4, CLMN, CLNK, CLPB, CLPTM1L, CLRN2, CMKLR2, CMSS1, CMTM5, CNDP2, CNGB1, CNTNAP4, CNTROB, COBL, COG1, COL12A1, COL15A1, COL1A2, COL20A1, COL22A1, COL27A1, COL3A1, COL4A1, COL4A2, COL4A4, COL6A6, COL9A1, COX18, CPAP, CPB2, CPLANE2, CPN1, CPN2, CPT1A, CRADD, CREB3L3, CREM, CRHR2, CRLF3, CROCC, CROT, CRTAP, CRYBG2, CRYBG3, CSF1, CSF3R, CSN3, CTC1, CTCFL, CTSF, CTTN, CUBN, CUL9, CWF19L2, CXCR3, CYP1A1, CYP7A1, DAB2, DARS2, DBF4, DBR1, DBT, DCBLD1, DCHS2, DCLK3, DCLRE1A, DCST1, DCTN1, DCTN3, DDX4, DDX41, DENND4A, DENND4B, DEPP1, DERA, DERL3, DEXI, DGKQ, DHRS1, DHX30, DHX32, DHX37, DHX8, DHX9, DIS3, DIS3L2, DISP2, DISP3, DKK3, DKKL1, DLEC1, DLG5, DLGAP5, DMPK, DMXL1, DNAAF1, DNAAF9, DNAI7, DNAJA3, DNAJB14, DNAJC13, DNER, DNTTIP2, DOCK10, DOCK5, DOP1A, DOP1B, DPH7, DPP10, DPYS, DRAXIN, DRC11, DRC9, DSC2, DSE, DSG2, DSG3, DTHD1, DZIP1, E2F1, E2F2, E2F4, E2F8, ECSIT, EFCAB5, EFCAB6, EFS, EGFR, EHBP1L1, EHHADH, EIF2A, EIF3F, EIF4G1, ELF4, ELL, ELL3, ELOVL5, EME1, EMILIN2, EMP1, ENGASE, ENPEP, ENPP3, ENPP4, ENPP6, ENPP7, ENTPD3, ENTR1, EPAS1, EPB41L3, EPG5, EPHA1, EPHX2, EPRS1, EPS8L3, ERBIN, ERCC6, ERCC8, EREG, ERICH6, ERMP1, ERP27, ESF1, ETAA1, ETS2, EVC, EVC2, EXOC4, F2RL1, F8, FAAP24, FAM114A1, FAM135B, FAM151B, FAM184B, FAM193A, FAM221B, FANCD2, FANCG, FASN, FAXDC2, FBLIM1, FBXL5, FBXO24, FBXO36, FBXO43, FBXO47, FBXW8, FCHO2, FCSK, FETUB, FGD4, FGD5, FGF5, FHL5, FKBP15, FLT1, FLVCR1, FMNL1, FMO3, FMOD, FNDC7, FNDC8, FNIP2, FOXI1, FOXJ1, FRAS1, FREM2, FRMPD1, FRYL, FSCN3, FSD2, FSIP1, FSTL4, FSTL5, FUNDC2, FYB1, FYCO1, G2E3, GAB3, GAK, GAL3ST1, GAL3ST4, GARIN3, GARNL3, GAS2L2, GATB, GCC1, GCC2, GCFC2, GCH1, GEMIN5, GEN1, GFI1B, GGA3, GGCX, GGH, GHR, GIMAP8, GIT1, GJA5, GJA8, GJC1, GKN1, GKN2, GLB1L2, GLI1, GLI2, GLIPR1, GMCL1, GNMT, GOLGA3, GOLGA5, GOLGB1, GOLM1, GPA33, GPAT2, GPATCH3, GPATCH4, GPC3, GPD1, GPIHBP1, GPLD1, GPR142, GPR15, GPR156, GPR183, GPR39, GPR50, GPRC5C, GRK1, GRPR, GSE1, GSTCD, GSTM3, GTF3A, GTF3C1, GUCY1A1, GUCY2C, GUCY2F, GULP1, GUSB, GZMA, H6PD, HADHA, HASPIN, HCAR1, HCCS, HCFC1R1, HCK, HDAC4, HDAC6, HDHD3, HDX, HEATR3, HEATR5A, HEATR6, HECW1, HELB, HFE, HFM1, HHAT, HHATL, HHIPL1, HINT3, HIPK4, HLA-DMA, HLTF, HMGB4, HMGCL, HNRNPAB, HORMAD1, HPS1, HPSE, HR, HRC, HSD17B2, HSF5, HSPA12A, HSPG2, HTR1A, HTR3B, HTR6, HTR7, HYAL1, ICAM2, ICE2, IFIH1, IFNGR1, IFNLR1, IGF2R, IGFBP6, IGHMBP2, IGSF11, IGSF23, IGSF3, IGSF9, IHO1, IL12A, IL12B, IL12RB1, IL15RA, IL17F, IL17RA, IL17RC, IL1A, IL1B, IL24, IL5RA, INCENP, INPP5F, INTS1, IQCB1, IQCC, IQGAP1, IQGAP3, IRAK3, IRX6, ISG20, ISLR2, ITGA2B, ITGB3BP, ITGB5, ITGB8, ITIH2, IWS1, JADE3, JAKMIP3, JCAD, KATNIP, KCNA4, KCNE2, KCNH3, KCNK6, KCNK9, KCNQ3, KCNU1, KCNV2, KDM3B, KIAA0319L, KIAA0586, KIAA0753, KIAA0930, KIAA1210, KIAA1328, KIAA1671, KIAA1755, KIF11, KIF19, KIF20A, KIF20B, KIF21A, KIF2C, KIFC2, KLF12, KLHDC7A, KLHL10, KLHL15, KLK5, KLK6, KMT2A, KMT2C, KNDC1, KNL1, KRI1, KRT14, KRT19, KRT36, KRTCAP3, L2HGDH, LALBA, LAMA2, LAMA3, LAMB3, LCA5, LCMT1, LCMT2, LCT, LENG1, LENG9, LETM1, LGALS3BP, LGMN, LIG3, LINGO4, LIPG, LIPK, LIX1L, LMF1, LMNTD1, LMO7, LMTK2, LNPK, LNX1, LPIN1, LRCOL1, LRP11, LRP2BP, LRP8, LRR1, LRRC15, LRRC43, LRRC59, LRRC63, LRRC8E, LRRIQ3, LRRIQ4, LRRK2, LRWD1, LSR, LTBR, LTN1, LUZP2, MAGEB18, MAGI3, MAMDC2, MAML1, MAML3, MAMSTR, MANEA, MANSC4, MAP1A, MAP1S, MAP3K4, MAP4K1, MAP6, MAPKAPK3, MAPKBP1, MARCO, MAST4, MATN3, MBD3, MC4R, MCAT, MCCC1, MCF2L, MCM10, MCM2, MCM9, MCOLN3, MCTP2, MDC1, MDFI, MEGF6, MEP1A, MERTK, METTL17, METTL4, MFSD12, MFSD6, MGA, MGAT5B, MIA3, MICAL2, MIEF2, MIPOL1, MISP, MKI67, MLLT1, MLPH, MMS22L, MNMIP1, MOG, MORC3, MORN5, MOV10, MOXD1, MPHOSPH9, MPO, MRAP, MRE11, MREG, MRNIP, MROH2B, MRPL55, MRPS23, MRTFA, MSR1, MSRA, MTCL1, MTERF3, MTMR7, MTNAP1, MTTP, MUC20, MUCL3, MXRA8, MYBL2, MYBPC2, MYCBPAP, MYCT1, MYG1, MYH3, MYO10, MYO15B, MYOF, MYOM2, MYRF, NAALADL1, NAGK, NANOS2, NBAS, NBEA, NBEAL2, NCAPD2, NCAPG, NCF2, NCOR1, NCR1, NDC1, NDUFA10, NDUFV3, NEDD4, NEDD4L, NEIL3, NELL1, NES, NEXMIF, NFATC2IP, NFE2L3, NFKB1, NFKB2, NHSL1, NIBAN1, NID1, NID2, NIPAL4, NKAPD1, NKPD1, NKX3-1, NLRC3, NLRC5, NLRP3, NMS, NMUR1, NOC2L, NOD2, NOL8, NOL9, NOP14, NOP2, NOTCH2, NOTCH3, NOX3, NOX4, NPAT, NPC1, NQO2, NR3C1, NRDE2, NRG1, NRK, NRP1, NSUN4, NT5E, NTF4, NTRK2, NUCB2, NUDT12, NUMA1, NUP107, NUP160, NUP210, NUP37, NUP85, NUTM1, NYAP2, OBSL1, OCA2, OCIAD1, ODR4, OFD1, OGFRL1, OLFM4, OLFML2B, OMA1, ORC5, ORC6, OSBPL10, OSBPL3, OSGIN1, OSGIN2, OSTM1, OTOP1, OTUD4, OXTR, P3H2, PADI1, PADI4, PAK1IP1, PALS1, PANX1, PAPPA2, PAQR9, PARP12, PARP14, PASK, PCDH1, PCDH12, PCF11, PCGF6, PCNX3, PCNX4, PCYOX1, PDE3B, PDE4A, PDIA2, PDLIM2, PDP2, PDXDC1, PDZD2, PDZRN4, PEAK1, PEAR1, PEG3, PEMT, PER1, PERM1, PES1, PFAS, PFN4, PGAP6, PGD, PGM2, PHACTR2, PHACTR4, PHC3, PHF3, PHLDB3, PHTF1, PIDD1, PIGF, PIGG, PIGW, PIK3AP1, PIK3C2G, PIK3R6, PIP5KL1, PITPNA, PIWIL4, PKD2L2, PKHD1, PKHD1L1, PKP3, PLA2G2C, PLA2G4E, PLA2G5, PLA2G7, PLBD2, PLCB3, PLD6, PLEK2, PLEKHG1, PLEKHG4, PLEKHG6, PLEKHS1, PLXNC1, PMFBP1, PML, PODNL1, PODXL2, POLD1, POLH, POLN, POLR1A, POLR3D, POLRMT, POPDC2, PPARGC1A, PPEF1, PPIP5K2, PPP1R13B, PPP1R13L, PPP1R16A, PPP1R26, PPP1R27, PPP1R36, PPP1R37, PPRC1, PRDM13, PRDM14, PRDM4, PRELP, PRF1, PRICKLE1, PRIMPOL, PRKAG2, PRKCH, PRKCSH, PRKG2, PRMT2IP, PRMT7, PROSER1, PROX2, PRPH2, PRR14, PRR14L, PRR19, PRRC2B, PRRC2C, PSMG2, PTCD2, PTGIS, PTGS2, PTPN13, PTPN22, PTPRJ, PUM3, PUS7, PUS7L, PXMP4, PYM1, QRICH2, RAB11FIP2, RAB22A, RAB42, RABL6, RAD17, RAD18, RAD54L2, RADX, RAI14, RANBP10, RANBP2, RANGAP1, RAPGEF1, RARRES2, RARS2, RASAL1, RASEF, RASSF4, RB1CC1, RBFA, RBM44, RCSD1, REC8, RECK, REL, REPS2, RESF1, RET, RETSAT, REV1, REV3L, RFC1, RFESD, RGL2, RGS10, RGS12, RGS22, RHBDD1, RHBDD3, RIC3, RIF1, RIMBP2, RIPK4, RMDN1, RNASEL, RNF144A, RNF157, RNF180, RNF32, RORC, ROS1, RP1L1, RPA3, RPGRIP1L, RREB1, RSPH1, RSPH4A, RSPH6A, RTBDN, RTKN, RTKN2, RTL9, RTN3, RTP1, RTTN, RUBCNL, RUNX3, RUSC2, RXFP2, RYR1, SACK1E, SALL3, SAMD11, SAMD7, SAP25, SARAF, SASS6, SBF2, SBNO2, SBSN, SCAPER, SCARF1, SCARF2, SCEL, SCFD2, SCLT1, SCML2, SCN11A, SCN4A, SCN5A, SCNM1, SCNN1A, SCNN1B, SCYL3, SDCBP2, SDK1, SEC14L1, SEC16A, SEC16B, SEC24D, SEC31B, SEL1L, SEMA3E, SEMA3G, SEMA4A, SEMA4B, SEMA4C, SEMA4F, SEMA6C, SEMA7A, SENP6, SERINC3, SERPINA6, SERPINB10, SERPINB2, SERPINE1, SERPINF2, SETX, SFMBT2, SFR1, SFSWAP, SFT2D2, SFTPD, SGCA, SH3BP1, SH3BP4, SH3D19, SH3RF2, SH3TC1, SH3TC2, SH3YL1, SHANK2, SHCBP1L, SHOC1, SHROOM1, SHROOM3, SIGLEC1, SIK3, SIMC1, SIT1, SKIC3, SLAMF1, SLAMF8, SLC15A1, SLC15A2, SLC15A4, SLC16A1, SLC16A7, SLC1A1, SLC1A5, SLC27A2, SLC29A2, SLC2A8, SLC30A2, SLC32A1, SLC33A1, SLC34A1, SLC35D3, SLC36A1, SLC36A2, SLC36A4, SLC37A1, SLC37A2, SLC38A10, SLC38A12, SLC39A10, SLC39A12, SLC39A8, SLC44A2, SLC44A4, SLC44A5, SLC5A2, SLC5A5, SLC5A7, SLC6A19, SLC7A1, SLC9A1, SLCO4C1, SLCO5A1, SLIT1, SLITRK5, SLX4, SMARCAL1, SMC1B, SMCO1, SMIM23, SMPD1, SMYD3, SMYD4, SNAPC4, SNCAIP, SNRK, SNTG1, SNX16, SNX20, SOAT2, SORCS3, SOWAHB, SOX30, SPACA1, SPACA3, SPAG16, SPAG17, SPAG5, SPARCL1, SPATA31G1, SPATA6L, SPATA7, SPATC1, SPATS1, SPHKAP, SPIDR, SPINT1, SPINT2, SPIRE2, SPMAP1, SPMIP6, SPN, SPOCD1, SPRTN, SPTA1, SPTY2D1, SPX, SPZ1, SRL, SSPN, SSTR2, SSUH2, STAP2, STARD8, STAU2, STEAP4, STIL, STIP1, STK17B, STK36, STN1, STPG1, STRA8, STX3, STXBP2, STYXL1, SUCO, SUN1, SURF2, SVEP1, SWT1, SYBU, SYCP1, SYCP2, SYNDIG1, SYNGR4, SYNM, SYNPO2, SYTL1, SYTL3, SYTL5, TAF3, TANC1, TANC2, TASOR, TBC1D10C, TBC1D32, TBC1D5, TBC1D7, TBC1D8B, TBXAS1, TC2N, TCEANC2, TCF25, TCOF1, TCTN3, TDRD1, TDRD12, TDRD6, TDRKH, TEKT3, TEKTL1, TELO2, TEP1, TERT, TESPA1, TET2, TEX11, TEX14, TEX26, TEX264, TEX35, TEX36, TEX52, TFAM, TFF2, TFPI2, TG, TGFBI, TGFBRAP1, THRAP3, TIAM2, TICRR, TIFA, TIGAR, TIMD4, TIMELESS, TJP2, TLCD1, TLCD5, TLR2, TLR3, TLR6, TLR7, TLR8, TM4SF20, TMC5, TMCO2, TMEM132E, TMEM144, TMEM176B, TMEM177, TMEM181, TMEM190, TMEM236, TMEM266, TMEM267, TMEM38B, TMEM70, TMEM81, TMPRSS11D, TMPRSS13, TMPRSS15, TMPRSS2, TNFRSF8, TNFSF14, TNRC6C, TNS1, TNS4, TOM1L2, TONSL, TOP3A, TOP6BL, TOPAZ1, TOPBP1, TOR1AIP2, TP53BP2, TPCN1, TRABD, TRAF3IP2, TRAK2, TRANK1, TRAPPC11, TRAPPC6A, TRH, TRIM21, TRIM25, TRIM26, TRIM35, TRIM42, TRIM47, TRIM65, TRIML1, TRIP13, TRMT10C, TRPC4AP, TRUB2, TSC1, TSC22D1, TSPAN1, TSPAN32, TSPYL1, TTC12, TTC22, TTC24, TTC3, TTI1, TTLL1, TTLL4, TULP2, TULP3, TWNK, TXN2, UAP1, UBXN11, UGGT1, UGGT2, ULK2, UMODL1, UNC13B, UNC5CL, UPF3A, URB1, URGCP, UROS, USF3, USP36, USPL1, UTP20, VAPA, VARS2, VASN, VAV3, VCAN, VEGFD, VEZT, VILL, VIPR1, VMA12, VPREB3, VPS13A, VPS13C, VRK3, VTCN1, VWA7, VWF, WDR18, WDR43, WDR53, WDR62, WDR73, WDR76, WDR90, WDR91, WDSUB1, WFDC1, WNK3, WRN, WWC2, XPA, XRCC3, XRRA1, XYLT2, YIPF5, YIPF7, YTHDF1, ZAR1L, ZBBX, ZBTB17, ZBTB49, ZC2HC1C, ZC3H11D, ZCCHC8, ZDHHC1, ZDHHC13, ZFAND4, ZFC3H1, ZFP82, ZFPM1, ZFYVE21, ZFYVE26, ZHX2, ZMYND15, ZNF185, ZNF202, ZNF292, ZNF32, ZNF407, ZNF408, ZNF438, ZNF45, ZNF451, ZNF454, ZNF516, ZNF518A, ZNF532, ZNF541, ZNF622, ZNF667, ZNF691, ZNF692, ZNF740, ZNF777, ZNF791, ZNFX1, ZNRF3, ZPBP, ZSCAN20
Column: mmc6.xlsx-Table_S5-Unnamed_11

Genes (2118): A4GNT, AANAT, AASS, AATF, ABCA1, ABCA12, ABCC10, ABCC2, ABCC8, ABHD11, ABLIM2, ABRA, ABT1, ACAA2, ACADSB, ACADVL, ACAN, ACE2, ACKR4, ACOT11, ACOT12, ACR, ACSF2, ACYP2, ADA, ADAD2, ADAM19, ADAM28, ADAM32, ADAM33, ADAM8, ADAMTS12, ADAMTS16, ADAMTS18, ADAMTS8, ADAMTS9, ADAT1, ADCY10, ADCY4, ADD1, ADGRB2, ADGRD1, ADGRE5, ADGRF1, ADGRF5, ADGRG3, ADIPOR2, ADNP2, ADPRHL1, ADPRM, ADRB2, ADTRP, AEBP1, AFAP1L2, AFP, AGPAT1, AGRN, AHI1, AICDA, AIF1, AJAP1, AK8, AKAP1, AKAP11, AKAP12, AKAP13, AKAP3, AKAP6, AKAP9, AKNA, ALB, ALDH3A2, ALDH4A1, ALG5, ALPK3, ALX3, AMER1, AMPH, AMTN, ANGPTL1, ANGPTL4, ANGPTL8, ANK1, ANKH, ANKLE2, ANKRD11, ANKRD24, ANKRD28, ANKRD33B, ANKRD35, ANKRD6, ANTXR2, ANXA10, AP3B1, AP4E1, APBB1IP, APLF, APLP2, APOA4, APOA5, APOB, APOC3, APOE, APOO, AR, ARHGAP20, ARHGAP24, ARHGAP25, ARHGAP28, ARHGAP35, ARHGDIG, ARHGEF11, ARHGEF12, ARHGEF16, ARHGEF2, ARID5A, ARID5B, ARL6IP6, ARMC12, ARRDC1, ARRDC5, ARSG, ART1, ART3, ASAP2, ASB1, ASB16, ASS1, ASTE1, ASXL1, ATAD2, ATF7IP, ATF7IP2, ATG4B, ATIC, ATOSA, ATP13A3, ATP1A3, ATP4B, ATP5IF1, ATP6V0A2, ATR, ATXN10, AURKAIP1, AWAT2, AXDND1, B4GALNT3, B4GALT1, BAG5, BAG6, BAIAP2L1, BAIAP3, BANK1, BATF2, BBOF1, BBOX1, BBS10, BBS9, BBX, BCAM, BCAR1, BCAS1, BCAT1, BCL2L14, BCL9L, BCLAF3, BCO1, BCO2, BCR, BDH2, BDKRB2, BDP1, BEGAIN, BFSP1, BHLHE40, BID, BIN2, BIRC3, BLM, BLTP3A, BMP1, BMP15, BMP2K, BMX, BNC2, BNIP5, BOD1L1, BOK, BPI, BPIFA3, BPIFB1, BPIFC, BPTF, BRD1, BRD9, BRME1, BRS3, BRWD3, BSN, BSND, BTBD16, BTNL2, BUB1, C10orf71, C10orf90, C14orf39, C18orf54, C1RL, C1orf116, C1orf141, C1orf174, C1orf74, C21orf58, C2CD2, C2CD3, C2CD5, C2orf72, C3orf52, C3orf70, C5, C5orf34, C6, C6orf163, C9, C9orf152, C9orf43, CA14, CA8, CABIN1, CABLES2, CABP4, CABYR, CACNA1E, CACNA1F, CACNA1G, CACNA1I, CACNG1, CACTIN, CAD, CAGE1, CALCR, CALHM1, CALHM2, CALN1, CAMKK1, CAMSAP1, CAMTA2, CAND2, CAPN10, CAPN15, CARD11, CASKIN1, CASKIN2, CASP7, CASP8, CASP8AP2, CASS4, CAST, CATSPER4, CATSPERD, CAVIN3, CAVIN4, CBLB, CBLC, CBLIF, CBLN3, CBR4, CCDC107, CCDC110, CCDC127, CCDC14, CCDC141, CCDC15, CCDC154, CCDC157, CCDC160, CCDC175, CCDC178, CCDC18, CCDC183, CCDC191, CCDC38, CCDC40, CCDC59, CCDC60, CCDC68, CCDC73, CCDC86, CCDC88B, CCDC88C, CCDC90B, CCDC92, CCKAR, CCL20, CCNF, CCP110, CCPG1, CCR4, CCR7, CCR8, CCRL2, CCS, CD101, CD151, CD2, CD22, CD226, CD244, CD248, CD28, CD40, CD44, CD5, CD80, CD86, CD99L2, CDC25B, CDC42BPB, CDC42BPG, CDC42EP1, CDC6, CDCA3, CDCA5, CDCA7L, CDCP1, CDH12, CDH16, CDH17, CDHR2, CDHR3, CDHR4, CDK5RAP2, CDKL3, CDRT4, CEBPZ, CELA1, CENPC, CENPE, CEP128, CEP131, CEP135, CEP250, CEP350, CEP44, CEP57L1, CEP63, CEP70, CEP78, CEP85, CEP85L, CEP89, CES5A, CFAP100, CFAP161, CFAP251, CFAP43, CFAP53, CFAP65, CFDP1, CFI, CFLAR, CFTR, CGN, CHAF1A, CHAF1B, CHD1, CHD1L, CHD6, CHGA, CHGB, CHID1, CHRNA2, CHRNA4, CHRND, CHRNG, CIART, CIC, CIITA, CIMIP2A, CLCA1, CLCN1, CLDN14, CLDN20, CLEC1B, CLEC3B, CLEC4D, CLEC4F, CLEC7A, CLGN, CLIP1, CLMN, CLPB, CLPP, CLSTN1, CLSTN2, CLVS1, CMA1, CMBL, CNBD2, CNDP1, CNDP2, CNMD, CNNM4, CNOT12, CNTLN, COBL, COBLL1, COG3, COG4, COG5, COIL, COL12A1, COL16A1, COL17A1, COL18A1, COL20A1, COL22A1, COL23A1, COL27A1, COL3A1, COL4A4, COL6A6, COL9A1, COMMD10, COPRS, COX7A2L, CPA1, CPA5, CPA6, CPAP, CPB1, CPED1, CPM, CPPED1, CPVL, CPZ, CRACDL, CRACR2A, CRACR2B, CREB3, CREB3L3, CREBZF, CROCC, CRTAC1, CRYBB1, CRYBG1, CSF1R, CSF3R, CSMD2, CTBP2, CTF1, CTHRC1, CTNS, CTRC, CTSW, CUBN, CUTA, CWF19L2, CX3CL1, CXCR3, CYB5R1, CYP1A1, CYP1B1, CYP20A1, CYTL1, DAAM2, DAB2, DAXX, DCHS2, DCLRE1B, DCPH1, DCST1, DCSTAMP, DDHD1, DDIAS, DDX10, DDX21, DDX4, DDX49, DDX54, DDX55, DDX60, DELE1, DENND1C, DENND3, DERL3, DGKG, DGKQ, DHRS1, DHRS7B, DHRS9, DHX34, DIPK2B, DIS3, DIS3L2, DISP2, DLEC1, DLGAP4, DLGAP5, DLL1, DMBT1, DMKN, DMP1, DMRT2, DNA2, DNAAF5, DNAAF8, DNAAF9, DNAI2, DNAJB9, DNAJC2, DNAJC5B, DNASE1L3, DNMBP, DNTT, DNTTIP2, DOCK8, DOK1, DOP1A, DOP1B, DPP10, DPP4, DPP7, DPP9, DPYS, DRC1, DRC11, DRC2, DRC3, DRC4, DRD1, DSC2, DSC3, DSCAM, DSG2, DSG3, DSP, DTHD1, DTWD1, DTX4, DUOX2, DUSP12, DXO, DYDC1, DYNC2I1, EBNA1BP2, ECM1, ECM2, ECSIT, EDN2, EFCAB12, EFCAB5, EFCAB6, EFCAB7, EFHC1, EFNA1, EFNB3, EFR3A, EGFLAM, EHMT1, EIF2A, EIF2AK3, EIF2AK4, EIF4G3, ELANE, ELF4, ELK1, ELL3, ELMO3, ELMOD3, ELN, EMB, EMC1, EMC10, EMCN, EML3, ENDOG, ENDOV, ENG, ENTHD1, ENTPD2, ENTR1, ENTREP1, EPAS1, EPB42, EPG5, EPHA5, EPHB3, EPHX2, EPN1, EPO, EPS8L3, ERAP1, ERBIN, ERCC6L, ERGIC2, ERI2, ERICH1, ERICH3, ERICH6, ERMN, ESCO1, ESCO2, ESF1, ESYT2, ESYT3, ETAA1, ETV2, ETV4, EVC, EVI5, EVPL, EXOC4, EXOC8, EXTL1, F10, F11R, F2, F2R, F2RL1, F2RL2, F2RL3, F8, FAAH, FADS6, FAM107B, FAM114A1, FAM124A, FAM135A, FAM13A, FAM151A, FAM161A, FAM170A, FAM171A1, FAM180A, FAM184B, FAM193A, FAM20B, FAM20C, FAM216B, FAM227A, FAM227B, FAM3B, FAM43A, FAM78A, FAN1, FANCD2, FANK1, FASN, FAT4, FBH1, FBLIM1, FBXO24, FBXO34, FBXO36, FBXO47, FBXO5, FCER1A, FCMR, FCRL1, FCRLA, FCRLB, FDXR, FER1L6, FERMT3, FETUB, FFAR2, FGA, FGD2, FGD3, FGD5, FGD6, FGGY, FGL2, FH, FHIP1B, FHL5, FHOD1, FIBCD1, FKBP15, FLT1, FLVCR1, FLVCR2, FMN2, FN3K, FNBP1, FNDC1, FNDC4, FNDC7, FNDC8, FNIP1, FOXI1, FOXI3, FOXN4, FOXP4, FRAS1, FREM2, FRK, FRMPD4, FRY, FRYL, FSAF1, FSCN3, FSD2, FSIP1, FSTL4, FUBP3, FUT8, FYB1, FYCO1, FYRD1, FZD3, G3BP2, GAA, GAB3, GABRA4, GABRE, GAK, GAL3ST1, GALNT15, GALNT5, GANC, GAPDHS, GAREM2, GARIN2, GARNL3, GARS1, GAS2L2, GATAD2A, GBGT1, GCC2, GCN1, GDF3, GDF5, GDPD5, GEMIN4, GEMIN5, GGH, GHR, GHSR, GIN1, GIP, GIPC3, GIT2, GLB1L2, GLCE, GLI2, GLIPR1, GLMP, GLP1R, GLT8D1, GMCL1, GNL3, GOLGA1, GOLGA3, GOLGA5, GOLGB1, GORASP1, GOT1, GP2, GPA33, GPC4, GPD2, GPKOW, GPR107, GPR119, GPR151, GPR155, GPR156, GPR180, GPR31, GPR39, GPR50, GPR55, GPR63, GPR65, GPRASP3, GPRC5C, GPRIN2, GPRIN3, GPX7, GRAMD2B, GRAP2, GRHPR, GRIN2A, GRIN2C, GRK6, GRSF1, GRWD1, GSDMD, GSTO2, GSX2, GTF3A, GTPBP8, GTSE1, GUCY2C, GUCY2D, GUSB, GYS1, GZMA, H6PD, HAO2, HAPLN4, HASPIN, HAUS5, HAUS8, HAVCR2, HCAR1, HCCS, HCFC1R1, HCK, HDAC6, HDC, HDX, HECW1, HECW2, HEG1, HELB, HELQ, HES7, HFM1, HGD, HIGD1B, HINFP, HIPK4, HIVEP2, HJURP, HK3, HMGB4, HMGCR, HMGXB3, HNRNPAB, HORMAD2, HOXD1, HOXD12, HPS4, HPS5, HR, HRC, HROB, HSD17B7, HSF2BP, HSH2D, HSPG2, HTR2B, HTR5A, HTR6, HTR7, HTT, HYAL4, IARS1, IBA57, ICA1, ICA1L, ICE1, ICE2, IDO2, IER2, IFNK, IFNLR1, IFT27, IFT46, IFT54, IFTAP, IGF2, IGF2R, IGFALS, IGFBP2, IGHMBP2, IGSF1, IGSF10, IGSF23, IGSF3, IGSF8, IGSF9, IHO1, IKBIP, IL10, IL10RA, IL12RB1, IL13RA1, IL17RC, IL1A, IL1B, IL1R1, IL1RN, IL20RA, IL21R, IL22RA1, IL22RA2, IL2RA, IL2RB, IL33R, IL36RN, IL4I1, IL5RA, IMMT, IMPG1, INCA1, INHBE, INPP4A, INPP5D, INPP5E, INSYN2A, INSYN2B, INTS1, IQCN, IQGAP3, IQSEC3, IQUB, IRAK2, IRAK3, IRF9, IRX4, ISG20L2, ISM2, ITFG2, ITGA2B, ITGA3, ITGA5, ITGA7, ITGB3BP, ITGB6, ITIH2, ITIH4, ITIH5, ITPKB, ITPKC, ITSN2, IWS1, IYD, IZUMO1, IZUMO1R, JADE3, JAK2, JAML, JHY, KANK1, KANK4, KANSL3, KATNIP, KCNH8, KCNJ3, KCNK2, KCNMB1, KCNN1, KCNN4, KCNV2, KDM4C, KIAA0319L, KIAA0408, KIAA0513, KIAA0586, KIAA0753, KIAA1210, KIAA1328, KIAA1549, KIAA1614, KIAA1671, KIAA1755, KIAA1958, KIF15, KIF16B, KIF17, KIF18A, KIF18B, KIF19, KIF20A, KIF20B, KIF24, KIF27, KIN, KIZ, KL, KLC2, KLC3, KLF1, KLF17, KLF4, KLHDC7A, KLHL12, KLHL30, KLHL41, KLK5, KMO, KMT2C, KMT5B, KNDC1, KNL1, KPNA7, KRI1, KRT17, KRT4, KRT78, KRT80, KRTCAP3, KSR1, KY, L2HGDH, LAG3, LALBA, LAMA1, LAMA2, LAMB3, LAMC2, LAMC3, LARGE2, LAT, LATS2, LBP, LBR, LCA5, LCMT1, LCP2, LCT, LETM2, LGALS3, LGALS3BP, LGMN, LGR5, LIG1, LIG3, LIG4, LIMA1, LINS1, LIPG, LIPH, LMAN2L, LMNA, LMOD3, LMTK2, LNX2, LONRF3, LPCAT1, LPIN1, LRCOL1, LRGUK, LRIF1, LRIG3, LRIT1, LRIT2, LRP10, LRP11, LRP8, LRPAP1, LRR1, LRRC14B, LRRC17, LRRC3C, LRRC43, LRRC63, LRRC66, LRRC74A, LRRC8E, LRRCC1, LRRIQ3, LRRIQ4, LRRK1, LRRN4, LRWD1, LSG1, LSS, LTBP2, LTBR, LTN1, LTO1, LUM, LUZP1, LY6G6C, LYPLAL1, LYSMD3, LYST, LYZL4, MAJIN, MAK, MAMDC2, MAML3, MAMLD1, MAN1C1, MANEA, MANSC1, MAP1A, MAP6, MAP7D3, MARCHF10, MARCHF8, MARCO, MAST4, MASTL, MATK, MATN2, MATN4, MAVS, MCM2, MCM3AP, MCM4, MCM9, MCTP2, MDC1, MDFI, MDFIC, MDH1B, MED12, MEFV, MEIS3, MEOX1, MEP1B, MERTK, METRNL, METTL25, MFGE8, MFSD6, MGA, MGME1, MIA3, MICAL1, MICU3, MIEF2, MIMS2, MINDY2, MIPOL1, MKI67, MLPH, MLXIP, MMP11, MMP19, MMP25, MMP27, MMRN1, MMRN2, MNMIP1, MOCOS, MOGS, MOSPD1, MOSPD2, MOV10L1, MPG, MPHOSPH9, MPI, MPIG6B, MRI1, MRNIP, MRO, MROH2B, MRPL10, MRPL32, MRPL47, MRPS15, MRPS18B, MRPS26, MRPS35, MRTFB, MS4A1, MS4A2, MSC, MTBP, MTERF3, MTHFD1L, MTHFR, MTMR10, MTRR, MTSS2, MTUS2, MUC13, MUC15, MUC20, MUL1, MYBBP1A, MYBPC1, MYBPC2, MYCBPAP, MYLK2, MYLK3, MYMK, MYO18B, MYO1E, MYO1H, MYO9A, MYOM2, MYT1, MYT1L, NADSYN1, NAGA, NANOS2, NBAS, NCF1, NCKAP5, NCLN, NCOA4, NCR1, NDUFA10, NDUFS5, NDUFS6, NDUFV3, NECTIN2, NEIL2, NEIL3, NEK4, NES, NETO1, NEXMIF, NFATC2IP, NFE2L3, NFX1, NID1, NIN, NKD1, NKPD1, NKX3-1, NLRC3, NLRC5, NLRP3, NMRK1, NMS, NMUR2, NOC2L, NOC3L, NOD1, NOD2, NODAL, NOM1, NOP2, NOS3, NOSTRIN, NOTCH4, NOX3, NOXO1, NPAT, NPHP1, NPPA, NQO2, NR4A1, NRDE2, NRK, NSMAF, NT5E, NTSR1, NUDT13, NUDT5, NUDT7, NUFIP1, NUMA1, NUMB, NUP188, NUP210, NUP210L, NUSAP1, NUTM1, OASL, OBSL1, OCA2, OCEL1, ODAD1, OFD1, OGFR, OIP5, OLFM4, OLFML2B, OMA1, OOEP, OSBPL3, OSCP1, OSGIN1, OTOP1, OTUB2, P2RY14, P3H3, PACRGL, PACS2, PADI2, PAK1IP1, PALB2, PAM, PAMR1, PAPLN, PAPOLG, PAQR5, PARK7, PARN, PARP12, PARP14, PARP2, PARP9, PASK, PATE2, PATJ, PAXX, PCARE, PCCA, PCED1A, PCK1, PCOLCE2, PCSK1N, PCSK2, PCSK4, PCSK7, PDCD1, PDCD11, PDCD1LG2, PDE1A, PDE9A, PDILT, PDP2, PDZD2, PEAK1, PEAR1, PEBP4, PEG3, PENK, PER3, PERM1, PEX10, PGBD5, PGR, PHF20L1, PHF24, PHF3, PHLDB1, PHRF1, PHTF1, PHTF2, PI4KA, PIGG, PIGQ, PIGR, PIH1D1, PIK3AP1, PIK3C2A, PIK3C2G, PIK3IP1, PIK3R5, PIP5K1C, PIP5KL1, PITPNM1, PITPNM2, PITX3, PIWIL2, PIWIL4, PKD2L2, PKHD1, PKHD1L1, PKMYT1, PKN2, PKP2, PLA1A, PLA2G2D, PLA2G4D, PLA2G4E, PLA2G4F, PLA2R1, PLAC8L1, PLAUR, PLB1, PLBD1, PLBD2, PLCB2, PLCB3, PLCE1, PLCG2, PLCH1, PLCZ1, PLEKHG1, PLEKHG2, PLEKHG4, PLEKHG5, PLEKHG6, PLEKHM3, PLEKHS1, PLIN2, PLK4, PLOD1, PLPP5, PLSCR4, PLTP, PLXDC2, PLXNB2, PMEL, PML, PMS1, PNKP, PNN, PODN, POLE, POLG2, POLH, POLK, POLN, POLR1A, POLR3D, POMT1, POP1, POPDC1, POR, POU2AF2, PPA1, PPID, PPIL6, PPIP5K1, PPL, PPP1R13L, PPP1R16A, PPP1R26, PPP1R3A, PPP1R9A, PPP6R2, PPP6R3, PPRC1, PPY, PRAM1, PRDM14, PRDM16, PRELID3A, PRIMPOL, PRMT7, PRMT9, PRNP, PROCA1, PROKR1, PROM1, PROM2, PROP1, PROSER2, PRR11, PRR12, PRR14, PRR14L, PRR19, PRRC2A, PRSS23, PRSS27, PRSS38, PRSS54, PRSS55, PRSS8, PRUNE2, PSMB1, PSMC2, PSTPIP2, PTGDR, PTGFRN, PTGIS, PTGR3, PTGS2, PTH2R, PTK7, PTPN11, PTPN13, PTPN21, PTPN23, PTPRB, PTPRC, PTPRE, PTPRG, PTPRN2, PTPRZ1, PUS10, PUS7L, PWWP3A, PWWP3B, PXMP2, PXMP4, PYGL, PYGM, QRICH2, RAB11FIP3, RAB11FIP4, RAB9A, RABEP2, RABL6, RAD17, RAD18, RAD54L, RADX, RAG1, RALGPS2, RANBP2, RANGAP1, RAPGEF1, RAPGEF5, RARRES2, RARS2, RASGEF1C, RASSF7, RBBP8, RBCK1, RBFA, RBFOX3, RBM33, RBM41, RBM44, RBP2, RC3H1, RCC1L, RD3, RDH13, RDH14, RDH5, REL, RESF1, RETREG1, REV1, REV3L, REX1BD, REXO1, RFC1, RFTN2, RFWD3, RFX6, RGR, RGS11, RGS20, RGS21, RGS22, RGS9, RHBDD1, RHOBTB1, RHOBTB2, RIBC2, RIF1, RILP, RIMBP2, RIMKLA, RIN3, RIOX2, RIPK2, RIPK4, RIPOR1, RITA1, RLBP1, RMDN1, RNASE10, RNF115, RNF144A, RNF168, RNF17, RNF186, RNF212B, RNF6, RNFT1, ROBO4, ROGDI, ROS1, RP1L1, RPA2, RPGR, RPGRIP1L, RRBP1, RRM2B, RRP12, RRP15, RRP1B, RRP8, RS1, RSPH6A, RTF2, RTKN2, RTL9, RTN2, RTN3, RTP4, RTTN, RUBCN, RUBCNL, RUFY4, RWDD2B, RXFP2, S100A14, S1PR4, SAAL1, SAC3D1, SACK1A, SACK1B, SACK1C, SACK1E, SACK1G, SAG, SAMD11, SAMD7, SARAF, SART3, SAXO4, SAXO5, SBF1, SCAF11, SCAP, SCAPER, SCEL, SCN10A, SCNN1B, SCNN1G, SCUBE2, SDC1, SDE2, SDF2L1, SDF4, SDHAF4, SDK1, SDK2, SEBOX, SEC14L3, SEC16A, SEC16B, SEC31B, SELE, SELP, SEMA3G, SEMA4B, SEMA4F, SEMA7A, SENP6, SEPSECS, SEPTIN10, SEPTIN4, SERAC1, SERINC2, SERPINA5, SERPINB10, SERPING1, SERPINI2, SETD1B, SETD2, SETD3, SETX, SF3B2, SFTPB, SFXN1, SGSM2, SH3TC1, SH3TC2, SHBG, SHISAL1, SHLD1, SHOC1, SHPRH, SHROOM2, SHROOM3, SHROOM4, SIGLEC1, SIGLEC15, SIK2, SIMC1, SIPA1L2, SIRAL1, SIT1, SKAP1, SLAMF6, SLAMF8, SLC10A2, SLC11A2, SLC12A8, SLC13A2, SLC13A3, SLC14A1, SLC15A1, SLC15A4, SLC16A10, SLC16A3, SLC16A4, SLC16A6, SLC16A9, SLC18A1, SLC19A1, SLC22A14, SLC22A16, SLC24A1, SLC25A24, SLC25A33, SLC26A7, SLC27A3, SLC27A6, SLC28A1, SLC2A2, SLC2A6, SLC34A1, SLC35D1, SLC35H1, SLC36A1, SLC37A1, SLC38A12, SLC39A12, SLC39A14, SLC3A1, SLC3A2, SLC43A1, SLC45A1, SLC45A4, SLC46A3, SLC4A1, SLC5A5, SLC5A8, SLC6A12, SLC6A14, SLC6A19, SLC7A11, SLC7A6, SLC8B1, SLC9A3, SLC9B1, SLC9C1, SLCO2A1, SLIT1, SLIT3, SLX4, SMARCAL1, SMARCD2, SMC1B, SMO, SMPD2, SMTNL1, SMYD3, SMYD4, SNAI3, SNAP23, SNAPC4, SNX16, SNX19, SNX20, SORL1, SOWAHB, SP1, SPACA1, SPACA3, SPAG17, SPAG4, SPAG5, SPAG8, SPARCL1, SPATA19, SPATA21, SPATA31G1, SPATA46, SPATA7, SPATC1, SPG11, SPHKAP, SPICE1, SPINT1, SPNS3, SPO11, SPP1, SPPL2A, SPR, SPRTN, SPRYD4, SPTA1, SPZ1, SRBD1, SRGN, SRP72, SRRD, SSH2, SSPN, SSR2, SSUH2, ST3GAL1, ST6GALNAC2, ST6GALNAC4, ST6GALNAC6, STAB2, STAP2, STARD13, STARD8, STEAP2, STEAP3, STIL, STIM2, STING1, STK17B, STK32C, STK33, STK36, STKLD1, STN1, STOX1, STRN, STRN3, STX8, STXBP2, STXBP5, STYXL1, STYXL2, SUCLG2, SUGP2, SULF2, SULT1B1, SURF2, SYCP1, SYCP2, SYCP2L, SYDE2, SYNE3, SYNJ2, SYNM, SYNPO2, SYT12, SYT13, SYTL1, SYTL3, SZT2, TACC3, TACO1, TAF3, TAF5L, TANC1, TANGO2, TAP1, TARBP1, TARBP2, TASP1, TBATA, TBC1D22A, TBC1D25, TBC1D31, TBC1D32, TBC1D9B, TBL3, TBX19, TBX4, TBX6, TBXT, TCF23, TCF3, TCHP, TCIM, TCN2, TCTN1, TCTN3, TDP2, TDRD12, TDRD6, TDRKH, TECR, TEDC1, TEKT5, TENT5C, TERB2, TERF1, TESPA1, TET1, TEX11, TEX14, TEX28, TEX30, TEX35, TEX36, TEX9, TFAM, TFF2, TFF3, TFPI2, TFRC, TG, TGM3, THEM5, THEMIS2, THOC5, THSD1, THTPA, TIAM1, TIAM2, TICRR, TIGIT, TIMD4, TINAG, TJP2, TJP3, TKFC, TLCD1, TLDC2, TLR1, TLR2, TLR7, TLR8, TM4SF4, TM4SF5, TMBIM1, TMC4, TMC5, TMCO4, TMEM108, TMEM117, TMEM131, TMEM154, TMEM156, TMEM168, TMEM174, TMEM177, TMEM190, TMEM201, TMEM202, TMEM212, TMEM247, TMEM38B, TMEM45B, TMEM51, TMEM62, TMEM72, TMEM87B, TMF1, TMIGD1, TMPRSS15, TMSB10, TMTC1, TNFRSF11B, TNFRSF8, TNFRSF9, TNFSF12-TNFSF13, TNFSF14, TNFSF8, TNN, TNP1, TNR, TNRC18, TNS3, TNS4, TOM1L1, TONSL, TOP2A, TOPBP1, TOR1AIP2, TP53BP1, TP53BP2, TRABD, TRAF3IP2, TRANK1, TRAPPC11, TRAPPC12, TRAPPC9, TRAT1, TREML2, TRIM25, TRIM58, TRIM65, TRIM66, TRIM67, TRIM69, TRMT1, TRMT13, TRMT44, TROAP, TRPC3, TRPC4AP, TRPM4, TRPM6, TSC2, TSC22D1, TSEN15, TSGA10IP, TSHZ1, TSNAXIP1, TSPOAP1, TST, TSTD2, TTC14, TTC21A, TTC22, TTC3, TTC7A, TTF2, TTI1, TTLL1, TTLL12, TUBGCP6, TULP1, TULP3, TUT7, TWSG1, TXLNB, TXNDC2, TYK2, UBAC1, UBAP2, UBASH3A, UBE2L6, UBE2T, UBE3A, UBE4B, UBTF, UBXN10, UBXN11, UCHL1, ULK2, UNC79, UNC93B1, UPRT, URB1, USF3, USHBP1, USP1, USP10, USP16, USP20, USP30, USP35, USP36, USP37, USP42, USP45, USPL1, UTP20, UTP3, UVSSA, VARS1, VASN, VAV2, VCAN, VIP, VPREB3, VPS35L, VPS37C, VPS4B, VPS8, VRK2, VSIG1, VSIG10L, VSIG8, VSTM4, VWA5B2, VWA7, VWCE, VWF, WAPL, WARS1, WARS2, WBP4, WDCP, WDFY4, WDR54, WDR5B, WDR7, WDR72, WDR73, WDR90, WDR97, WDSUB1, WHAMM, WIPF1, WNK2, WNK4, WNT10A, WRAP53, WRN, WWC2, WWP2, XPC, XRCC2, XRCC3, XRN1, XRRA1, XYLB, YBEY, YEATS2, YIPF2, YJU2, YTHDF1, YTHDF3, ZBBX, ZBED4, ZBED8, ZBTB17, ZBTB22, ZBTB4, ZC2HC1C, ZC3H12B, ZC3H14, ZC3H3, ZC3H4, ZC3H6, ZC3HAV1, ZCWPW1, ZDHHC1, ZFAND4, ZFP30, ZFP64, ZFYVE28, ZGPAT, ZHX2, ZMYND15, ZNF106, ZNF182, ZNF185, ZNF235, ZNF236, ZNF276, ZNF292, ZNF317, ZNF318, ZNF366, ZNF407, ZNF446, ZNF451, ZNF454, ZNF483, ZNF512B, ZNF516, ZNF518A, ZNF526, ZNF541, ZNF622, ZNF629, ZNF644, ZNF646, ZNF667, ZNF691, ZNF7, ZNF740, ZNF750, ZNF804A, ZNF804B, ZNF831, ZNF839, ZNFX1, ZNRF3, ZP2, ZRANB3, ZSCAN10, ZSWIM3, ZWINT
Column: mmc6.xlsx-Table_S5-Unnamed_15

Paper: PMC8980745 (part 16 of 35)
